Paper: PMC9492672 (part 23 of 35)
Gene lists read by software from the paper's tables and supplementary files (Rummagene). Names were converted to human gene symbols, whatever the organism studied; row order is not kept.

Column: 41467_2022_33140_MOESM5_ESM.xlsx-322320_3_data_set_6842449_rh6lh-VAS_PG_m6
Caption: segregation, we identified pathways that are differentially weighted in each microglia subtype using gene module**2**  Supplementary Data 2
Genes (639): AACS, ABCA5, ABCC4, ABHD12B, ABHD3, ABI1, ABL1, ABLIM2, ABLIM3, ABTB3, ACAD9, ACOT11, ACSS3, ADAM19, ADAMTS17, ADAMTSL1, ADAP1, ADCY5, ADCY6, ADD1, ADD3, ADGRA3, ADORA2B, ADRA1B, ADRB2, AHCYL2, AIFM3, ALCAM, ALDH3A2, ALDH4A1, ALKAL2, AMOTL2, AMPD3, ANGPTL5, ANK2, ANK3, ANKRD33B, ANTXR1, ANXA6, APP, APPBP2, ARB2A, ARHGAP20, ARHGAP21, ARHGAP23, ARHGAP42, ARHGEF28, ARNT2, ARSG, ASAP3, ASS1, ASTN2, ATG4A, ATOH8, ATP1A4, AUTS2, BAALC, BACH2, BAG2, BCAS1, BCO2, BEGAIN, BHMT, BMP4, BMPR1A, BNC2, BTRC, C13orf42, C19orf12, C2CD2, CA7, CAB39L, CABLES1, CACNA2D3, CADM1, CARD11, CASP6, CASTOR2, CASZ1, CATSPER3, CBLN2, CCDC125, CCDC198, CCDC68, CCDC91, CCT2, CD4, CD83, CDH1, CDH8, CDR2, CEBPZ, CEMIP, CENPE, CERK, CFDP1, CHD9, CHKA, CHMP4C, CHP1, CHSY1, CLIP4, CLK4, CLOCK, CLTCL1, CMBL, CMTM7, CMYA5, CNNM2, COL11A1, COL27A1, COL5A1, COL6A3, COQ8A, CPEB2, CPEB4, CPXM2, CREB3L2, CRISPLD1, CSNK1G3, CTSC, CXADR, CYP2C8, CYP39A1, DACH2, DBN1, DCAF6, DCDC2, DDAH1, DDX21, DENND4A, DEPTOR, DHRS3, DIAPH3, DIS3L, DISP1, DIXDC1, DMGDH, DNASE1L3, DOCK5, DOK7, DPP4, DPT, DSC2, DSG2, DSP, DSTYK, DTX1, EBF4, ECHDC2, EDA, EED, EGFR, EHBP1, EIF4EBP1, EIF4G3, ELP1, EMB, EML5, ENOX2, ENPP3, ENPP6, EPB41L2, EPB41L4A, EPB41L5, EPHA5, EPHB2, ERBB2, ERBB4, ERC2, ERRFI1, ESR2, EYA1, EYA2, EZR, FAM180A, FARS2, FAT4, FBN2, FBXL18, FBXL7, FBXW4, FER, FGF13, FHIP1A, FHIT, FKBP5, FLNB, FMN1, FMO1, FN1, FNDC3A, FOXC1, FOXC2, FOXP2, FOXP4, FRMD4A, FSD1L, FUT8, FXYD5, FZD2, GABBR1, GADL1, GAREM1, GCLC, GDPD5, GJB2, GJB6, GLDC, GLG1, GLT8D1, GMDS, GMPR, GNA11, GOLIM4, GPAT3, GPATCH8, GPC3, GPC6, GPR156, GPR161, GRAMD2B, GRB7, GREB1, GREB1L, GRIN3A, GTF2IRD1, GXYLT2, GYS1, HACD4, HDAC4, HERPUD1, HGSNAT, HIBADH, HIF1A, HLF, HNF4G, HOMER1, HPGD, HPS5, HS3ST4, HS3ST5, HS6ST2, HS6ST3, HUNK, IDO2, IGDCC4, IGF1, IGF2BP2, IGF2R, IGSF3, IHO1, IL17RA, IL17RD, IL18, ILDR2, INPP5B, IRAK2, IRX6, ITGA11, ITGA2, ITGB4, JAKMIP2, JAM3, JCAD, JPH1, JUP, KANK2, KAT2B, KCNH5, KCNIP1, KCNJ13, KCNK5, KCNT1, KCNT2, KDR, KIAA1217, KIAA1549, KIF26A, KIF7, KIFC3, KLF12, KLF3, KLF5, KLRG2, L1TD1, LDAH, LGR4, LRCH2, LRIG3, LRP1B, LRP2, LRRK1, LRRTM3, LYPD6, LYST, LZTR1, MAGI2, MALRD1, MALT1, MAML3, MAMSTR, MAN1C1, MAPK10, MAPK4, MBNL2, MBOAT1, MCCC2, MCTP2, MCUB, MECR, METTL24, METTL25, MLXIPL, MPPED1, MR1, MRAS, MRC2, MRO, MROH1, MRTFA, MSI2, MST1R, MTHFD1L, MTMR11, MTMR2, MTNR1A, MTSS1, MYH6, MYLK4, MYO6, MYRFL, N4BP2, NALCN, NAV2, NCAM1, NCK2, NCKAP5, NCMAP, NCOA3, NCOA6, NCOA7, NDRG1, NEBL, NEGR1, NHS, NHSL2, NIN, NMUR2, NOP14, NOTCH2, NPR3, NR2E3, NR3C2, NT5E, NTNG2, NUP37, OGN, OLFML2B, OSBPL5, OSBPL6, OSR1, OSTF1, OTULINL, OXCT1, P3H2, PALD1, PAM, PANX1, PAPSS2, PARD3, PARD6G, PARVA, PATJ, PBX3, PCCA, PCDH15, PCDHAC2, PDE1A, PDE3B, PDE6A, PDGFD, PDSS2, PECR, PELI2, PEPD, PER2, PER3, PGD, PHACTR2, PHC2, PHLDB2, PIEZO2, PIK3AP1, PIP4P2, PIP5K1B, PITPNM3, PKDCC, PKP2, PKP4, PLAAT2, PLAAT4, PLBD2, PLCB1, PLCL2, PLD1, PLEKHA2, PLEKHA6, PLEKHH2, PLS1, PLXNA4, PMEPA1, PNMT, PPARA, PPARGC1A, PPARGC1B, PPFIA4, PPM1H, PPP1R21, PPP1R3B, PPP2R1B, PPP2R2D, PRAG1, PRDM6, PRG4, PRKAG2, PRKCA, PRKCD, PRKCI, PROS1, PROSER2, PRSS53, PSTPIP2, PTGDR, PTGFR, PTPN13, PTPN2, PTPN6, PTPN9, PTPRQ, PTPRU, PUS7, PYGB, PYGL, RAB10, RAB27B, RAB30, RAB38, RAB40AL, RAB8B, RABGAP1L, RADIL, RANBP17, RANBP3L, RASSF2, RASSF8, RAVER2, REPIN1, REPS2, RET, RFTN2, RGS7BP, RHOBTB1, RHOBTB2, RHOU, RIC1, RIOK1, ROBO1, RORB, RPS6KA6, RSPO2, RTKN2, RTN4RL1, RYR1, SAMD11, SAMD12, SAT1, SDK1, SEC24D, SEMA3A, SEMA3C, SEMA3D, SEMA3E, SERHL2, SERPINA5, SETD7, SGK1, SH3TC2, SH3YL1, SHROOM3, SIM1, SIRPA, SLC13A3, SLC13A4, SLC16A10, SLC16A5, SLC16A6, SLC16A9, SLC20A2, SLC22A2, SLC22A23, SLC22A3, SLC22A5, SLC22A6, SLC22A8, SLC23A2, SLC24A3, SLC25A12, SLC25A21, SLC26A7, SLC2A12, SLC35G1, SLC38A1, SLC38A2, SLC38A4, SLC39A11, SLC43A3, SLC44A3, SLC44A5, SLC4A10, SLC60A2, SLC6A13, SLC6A20, SLC7A14, SLC9A2, SLC9A9, SLCO1B1, SLIT2, SLMAP, SMOC1, SMOC2, SMPDL3B, SNCAIP, SND1, SNED1, SNTG2, SNX32, SORBS1, SORCS2, SPHKAP, SPINT2, SPP2, SPPL2A, SPTLC3, SRL, SRPX2, ST6GAL1, STARD3, STIM2, STK32B, STK39, STRBP, STXBP2, STXBP3, STXBP6, SULF2, SULT1C2, SUSD6, SYBU, SYNDIG1, SYT16, SYT9, SYTL4, TAB2, TANGO6, TARBP1, TAS1R2, TBC1D2, TBC1D8, TBX15, TCAF1, TEC, TENT5A, TESK2, TEX2, TFCP2L1, TGFB2, TGFBR2, THRB, THSD4, TIPARP, TJP1, TLE5, TLN2, TM9SF3, TMBIM1, TMCO4, TMEM132C, TMEM164, TMEM260, TMEM51, TMEM65, TMOD1, TMTC4, TNFRSF11B, TNN, TNNT2, TOMM40L, TP53I11, TPCN1, TRIB2, TRPM3, TRPM8, TSPAN11, TSPAN18, TSPEAR, TTC23, TTLL12, TXLNB, UBE3C, UGGT2, UNC13C, UNC5C, USH1C, VAT1L, VCAN, VEGFA, VGLL4, VPS13D, WARS2, WDR86, WIPI1, WNT16, WNT6, WNT9A, WRNIP1, WWOX, WWP1, XPNPEP1, XRCC4, ZBTB7C, ZIC5, ZMYND8, ZNF385D, ZNF451, ZNF536, ZNF618, ZNF704, ZNF804B

Column: 41467_2022_33140_MOESM5_ESM.xlsx-322320_3_data_set_6842449_rh6lh-VAS_PG_m7
Caption: segregation, we identified pathways that are differentially weighted in each microglia subtype using gene module**2**  Supplementary Data 2
Genes (574): AASDH, ABI3, ABITRAM, ABRACL, ACAD8, ACE, ACO1, ACOT13, ACVR2A, ADAMTS16, ADCK2, ADNP, ADPRS, AGFG2, AGPAT5, AGR3, AHI1, AKAIN1, AKAP14, ALDH6A1, ALKAL1, ALLC, ALOX12, AMBRA1, ANKRD39, ANKRD62, AP1G1, AP4S1, APC2, ARAP1, ARHGAP44, ARMC10, ARMC12, ARPC5, ASIP, ATAT1, ATG13, ATG16L2, AUP1, AVPR1A, B3GNT4, BAZ1B, BCAS4, BCAT2, BCHE, BCL7A, BLOC1S4, BMAL2, BMS1, BRCA1, BRD4, BSN, BTG3, C11orf16, C11orf97, C2CD4B, C3orf62, C5orf22, C6orf132, C6orf15, C9orf57, CABYR, CACUL1, CADM3, CALCB, CAMSAP1, CAPG, CARD14, CASP3, CATSPERE, CATSPERT, CCDC112, CCDC14, CCDC191, CCDC24, CCDC47, CCDC69, CCN6, CD37, CD40, CDC34, CDKL2, CDKN2A, CECR2, CENPI, CEP164, CEP89, CETN2, CFAP107, CFAP119, CFAP141, CFAP20DC, CFAP276, CFAP96, CHD3, CHLSN, CHPF, CHST6, CHUK, CIROZ, CLDN18, CLPTM1, CLPX, CLRN1, CNDP1, CNTFR, COL22A1, COL26A1, COPS4, COQ8B, COX15, CPB2, CPLX4, CPSF2, CPT1C, CR1L, CRISP3, CRLF1, CSMD2, CSNK2B, CTCFL, CWF19L2, CYGB, DCLK3, DCP1A, DCUN1D2, DCUN1D4, DDX18, DDX46, DECR1, DESI2, DGCR2, DHDH, DHRS7, DHTKD1, DMC1, DMPK, DNAJA4, DNAJB13, DNAJC12, DNAJC21, DNLZ, DNMT3A, DPH1, DRGX, DTD2, DTYMK, EEIG1, EIF2AK2, EIF2AK4, EIF2S2, ELAPOR1, ELL, ENKD1, EPDR1, EPS15, ERCC8, ERICH2, ERP27, ETF1, FAIM, FAM135B, FAM151B, FAM167B, FAM168B, FAM174B, FAM20B, FAM229B, FARP2, FARSB, FBXO2, FGD3, FKBP14, FKBP15, FKBP9, FNDC7, GALNT3, GCKR, GDAP2, GGA2, GHSR, GKAP1, GLRA2, GLS2, GLT8D2, GNB5, GNE, GNL3L, GNMT, GOLGA5, GOLPH3L, GPATCH11, GRAMD1B, GRAMD2A, GRK4, GRXCR1, GSTK1, H2AC25, H2AZ2, HACL2, HADH, HAL, HAUS2, HAUS5, HBS1L, HCRTR1, HDX, HEATR9, HELB, HMGCL, HMGN3, HNRNPF, HNRNPUL1, HOMER2, HOXB8, HPSE2, HRK, HS3ST3A1, HS3ST3B1, HSD17B4, HSDL1, IARS2, ICAM1, IFT22, IFT38, IFT46, IFT52, IHH, IKZF3, IL12RB1, IL2RA, IMMP1L, INO80C, INSYN1, INTS10, INTS8, IQANK1, IQCM, ITGA7, ITGB8, JAK3, JCHAIN, JHY, JMY, KATNAL1, KCNG1, KCNH2, KCNJ6, KCNK13, KCNV1, KCTD13, KDELR3, KDM1B, KDM2B, KIF1C, KIF3A, KLF15, KLHDC1, KLHDC9, KLK6, KMT5B, KNDC1, KPNA6, KRT12, KYAT3, KYNU, LAG3, LANCL2, LAS1L, LDB1, LECT2, LEMD1, LENG8, LEO1, LETM2, LIG1, LIN7B, LPCAT2, LRCH4, LRPAP1, LRRC39, LRRC46, LRRC56, LRRC75A, LRTM1, LSM2, LUC7L, LUZP2, LYRM7, MACIR, MACROD1, MADD, MANBA, MAP2K3, MAT1A, MBNL3, MCM3AP, MCOLN1, MDGA1, MEA1, MED27, MEI1, MEIG1, MEIKIN, MID1, MIGA1, MINDY4B, MINPP1, MLXIP, MMD2, MORN2, MORN3, MPHOSPH9, MRE11, MRPL10, MRPS23, MRTO4, MSANTD2, MSH6, MSS51, MTHFD2L, MTMR4, MYO3B, N4BP2L1, NCF1, NCKIPSD, NFRKB, NFU1, NFX1, NIBAN3, NIM1K, NLN, NME3, NME5, NOC2L, NOL4, NOL8, NOP2, NOP58, NOP9, NSMCE4A, NSUN7, NUCB2, NUDT5, NUP153, NUP88, NUPR2, ODF2, ODF2L, OGFOD3, OLIG1, OSCP1, P3H4, P4HA2, P4HTM, PADI4, PAGR1, PARP6, PAX6, PDK3, PDZD4, PHEX, PHF12, PIERCE1, PIERCE2, PIK3CD, PITX1, PIWIL4, PLAC8, PLEKHG2, PLET1, PLPPR2, PLSCR1, PLXNB1, POLA1, POLDIP3, POLE2, POLR1C, PPIL4, PPP1R16A, PRDM1, PRKDC, PRR5, PSAP, PSMA6, PSME3, PSMG2, PTCH2, PTGFRN, PTPRS, PTRH1, QRICH1, R3HCC1L, RAB23, RAB29, RABEP2, RALGPS1, RAP1GAP2, RBBP5, RBM45, RBX1, RC3H1, RFC4, RFESD, RFX7, RFXAP, RGS10, RHBDD1, RHBDL3, RHOT1, RHPN1, RIBC1, RIDA, RIIAD1, RIMKLA, RIN1, RING1, RINT1, RMC1, RNF214, RRP7A, RTN4IP1, RUFY2, RWDD1, S100PBP, SAMD15, SARAF, SBSPON, SCRN1, SDHC, SEMA6B, SEMA6C, SF3A3, SFI1, SFXN4, SGPP1, SH2D1A, SH3GLB2, SHISA7, SHOC2, SIRT2, SIX4, SLC10A3, SLC13A1, SLC25A11, SLC25A18, SLC25A29, SLC27A1, SLC29A4, SLC36A4, SLC4A1AP, SLC7A10, SLC7A9, SLC9A7, SLCO6A1, SMG5, SMG9, SMYD4, SNRNP70, SP2, SP7, SPA17, SPATA32, SPEF1, SRFBP1, SRSF10, ST6GAL2, ST8SIA5, STAM, STARD7, STOML2, STXBP4, STYXL1, SUPT6H, SUPV3L1, SVOPL, SYPL2, SYT3, SZRD1, TADA2A, TATDN1, TBC1D22B, TBCCD1, TBCEL, TCEA3, TCIRG1, TCTN1, TEAD3, TEKT4, TENT4B, TEX14, TEX264, THTPA, TINAG, TMA16, TMED8, TMEM11, TMEM132D, TMEM154, TMEM161A, TMEM176A, TMEM234, TMEM266, TMEM38A, TMEM38B, TMEM63A, TMEM91, TMLHE, TMPRSS9, TOP3A, TOPAZ1, TRAF6, TRAPPC2L, TSC1, TSPAN8, TSPYL2, TSTD3P, TTLL1, TTYH1, TUB, TUBD1, TYMP, TYROBP, U2SURP, UBA7, UBAP1, UBAP2L, UBE2D1, UBE2T, UBE3B, UBE4A, UBXN11, UFD1, UNC119B, UPF2, USF3, USP38, USP49, UTP11, VANGL1, VPS26A, VPS26C, VWA1, VWCE, WASHC3, WDR17, WDR45, WDR64, WDR73, WIF1, WNK3, WNT8A, WT1, XPC, XRCC6, XRRA1, XYLB, ZBTB1, ZBTB25, ZBTB35, ZC4H2, ZCWPW2, ZDHHC5, ZFP90, ZFYVE28, ZGLP1, ZMYND12, ZNF248, ZNF438, ZNF609, ZNF823, ZNF827, ZSCAN12, ZYG11B

Column: 41467_2022_33140_MOESM5_ESM.xlsx-322320_3_data_set_6842449_rh6lh-VAS_PG_m8
Caption: segregation, we identified pathways that are differentially weighted in each microglia subtype using gene module**2**  Supplementary Data 2
Genes (450): ABL2, ABTB2, ACAD10, ACADM, ACAP3, ACBD4, ACBD5, ACCS, AEBP2, AFG2B, AGBL5, AHSP, AKAP8L, AKIRIN1, AKNA, ALG14, AMPH, ANAPC7, ANKS3, ANTKMT, APAF1, ARHGAP1, ARID5B, ARSB, ARSK, ASAH1, ATAD5, ATP10B, BCAT1, BLTP2, BLTP3A, BLZF1, BMP2, C14orf132, C1GALT1, C1QTNF5, C1RL, C5orf15, C6orf136, CA6, CABIN1, CACNA2D2, CACNG2, CALR, CAMP, CAND1, CARD6, CARD9, CARNMT1, CARTPT, CASP7, CBL, CCDC174, CCDC6, CCNH, CCPG1, CD74, CDR2L, CEBPE, CENPU, CEP95, CHMP6, CHRDL1, CIZ1, CLCN2, CLDN1, CLN6, CNTNAP1, COA8, COG4, COL16A1, COL19A1, COPG1, COPS3, CPSF7, CRKL, CSNK1G2, CTDSP2, CTNNBIP1, CTNNBL1, CTTN, CUL9, CXCL17, CXorf58, CYB5R4, CYP4V2, DACT3, DCAF10, DCAF13, DCAKD, DDX31, DDX42, DDX6, DENND10, DHX30, DIDO1, DNAJA2, DNAJC11, DOK4, DPH6, DPM1, DPYSL5, DROSHA, DSCAML1, DUSP11, DUSP5, DYNC1I2, DYNC2I2, ECHDC1, EFHD1, EFS, EFTUD2, EIF5A2, ELP3, ENDOV, EPG5, EPRS1, EPS15L1, ERMARD, ETNPPL, EVA1B, EVL, EXTL3, FADS1, FAM117B, FAM168A, FAM3B, FBXW9, FKBP10, FOLR2, FUBP3, FZD9, GABRB3, GALNT1, GAN, GAPDHS, GART, GAS2, GATA1, GATD1, GFM1, GID8, GINM1, GLYR1, GMFG, GMPPA, GON4L, GPAA1, GPKOW, GRIP1, GSTCD, GTF3C1, GYG1, HADHA, HBB, HBM, HCK, HEATR5B, HEPH, HEXB, HHAT, HLA-DRB5, HMGN5, HNRNPR, HRH4, HSF4, HYAL3, IFNAR1, IFRD1, IFT43, IFTAP, IGSF21, IL3RA, INHBB, IPO11, IQCE, ISG15, ISOC2, ITK, IVNS1ABP, IZUMO4, KASH5, KCNC4, KCNH3, KCNN3, KIAA0319, KLHDC8A, L2HGDH, LEPROTL1, LINS1, LNX1, LRIG2, LTF, LYSMD3, MAFG, MANSC1, MAP3K15, MAP6, MAPK12, MECP2, METTL14, MFSD8, MICALL2, MITD1, MKKS, MKNK2, MMAB, MMGT1, MRGPRF, MRPL52, MSANTD4, MSI1, MTA1, MTX1, MTX2, MYCN, MYH14, MYOZ2, MZB1, NAA50, NASP, NAT10, NCK1, NDRG2, NDUFS4, NEMF, NINJ2, NKAPD1, NLRX1, NOL11, NOM1, NOPCHAP1, NPSR1, NQO2, NRAS, NRF1, NSMCE1, NUBPL, NUGGC, NUP107, NUP54, NXPE3, OGFR, OPA3, ORC4, OSBPL11, OSBPL9, OTUD5, P2RX4, P3H3, PAIP2B, PAMR1, PDK1, PDPR, PER1, PFKFB4, PHKB, PHTF2, PIGK, PIGL, PIGT, PLAAT3, PLB1, PLEKHM3, PLLP, PLPBP, PMF1, POLR2I, POLR3A, PPA2, PPIB, PPP1R42, PPP6R2, PRCC, PREP, PRKAA1, PRKAA2, PRPF6, PRRG4, PRSS38, PSEN1, PSMD11, PSME1, PTGER3, PTPN23, PUM3, PXYLP1, QTGAL, RAB11FIP2, RAB5A, RACGAP1, RALA, RALGAPB, RASSF1, RBBP9, RBM10, RBM15, RBM23, RBM4B, RBSN, RCAN1, RCOR3, RELN, RETN, RGS7, RHEBL1, RHOD, RILP, RIT1, RNASEH2A, RNF111, RNF130, RNF135, RNF157, RPGRIP1, RPRD1B, RPS18, RPS6KA2, S100A12, S100A8, S100A9, SBNO1, SEC23IP, SEPSECS, SESN1, SEZ6L2, SF3B6, SFRP5, SHE, SHISA4, SHKBP1, SHLD1, SIN3A, SLC15A2, SLC16A11, SLC25A20, SLC25A26, SLC25A37, SLC52A2, SLC5A11, SLC7A4, SLC8A3, SLC9A5, SMARCB1, SMO, SNRNP48, SNRPD3, SNX27, SOAT1, SPIN1, SREBF2, SRRM1, SRSF12, SSR1, ST20-MTHFS, STK17A, STK4, STN1, STOM, STRADB, SUCLG1, SUSD2, SUV39H2, SYF2, SYT17, TACC3, TAF12, TAOK3, TBC1D10C, TBC1D12, TCERG1, TCP11L1, TEKT3, TFEC, TGDS, TGS1, THUMPD1, TLE3, TLR3, TMED10, TMEM192, TMEM263, TMEM87B, TMPRSS2, TNFAIP1, TNFRSF10D, TPD52L2, TPR, TRAPPC11, TRIM55, TSPAN12, TSPAN33, TTL, TUBGCP3, TUBGCP5, TULP3, TVP23C, TWF2, TWSG1, TYW5, UBA2, UBAC2, UBE2D4, UBE2V2, UBE3D, UEVLD, UNC50, UPF3A, URGCP, USP13, USP14, USP16, USP39, USP42, USP45, UTP18, UTS2, VBP1, VPS4B, VWDE, WAPL, WDR11, WDR48, WDR75, WIPF2, WNT10B, XPNPEP3, XPO5, XPO7, YIPF1, YLPM1, YTHDC1, YTHDF1, ZBTB17, ZBTB7B, ZC3H18, ZC3H4, ZC3H6, ZDHHC2, ZFAND6, ZMAT3, ZNF207, ZNF232, ZNF346, ZNF426, ZNF585B, ZNF592, ZNF658, ZNF790, ZXDC

Column: 41467_2022_33140_MOESM5_ESM.xlsx-322320_3_data_set_6842449_rh6lh-VAS_PG_m9
Caption: segregation, we identified pathways that are differentially weighted in each microglia subtype using gene module**2**  Supplementary Data 2
Genes (415): ABCC5, ACAA2, ADAM28, ADAMTS14, ADAMTS2, ADAMTS3, ADAMTS7, ADAMTSL3, ADGRG2, ADGRL1, AFAP1, AGA, AGMO, AK3, AKAP13, ALDH1L2, ALDH3A1, ANAPC1, ANAPC4, ANKH, ANKRD13C, ANXA2, ANXA4, AQR, AREL1, ARPC1B, ARRDC2, ASPN, ATAD2, ATG10, ATP9A, BCAP31, BCL6B, BLM, BOC, BOLL, BST1, BTNL2, C12orf42, C1R, C1S, C2, C2orf68, C3, CAMTA1, CARMIL1, CBR3, CCDC134, CCDC3, CCDC80, CCDC85C, CCN2, CCNO, CD63, CD9, CD99, CDC25B, CDH3, CDK19, CDKN1A, CDON, CENPK, CEP250, CERCAM, CERS4, CGREF1, CHCHD6, CHRD, CHRNB1, CHRNG, CHST9, CHTOP, CIAO3, CIITA, CILK1, CKAP5, CLDN15, CLEC3B, CLSTN2, COL14A1, COL1A1, COL23A1, COL5A2, CRABP2, CREB5, CRH, CSMD3, CST3, CST6, CTSH, CTSK, CUL1, CXorf66, CYP19A1, CYP4F12, DAZAP1, DBF4, DDAH2, DHRS7B, DHRS7C, DHX58, DOCK3, ECM1, EFCAB3, EFEMP2, EFNA5, EIF2AK3, EIF4G2, ELK4, ELOA, EMID1, EML6, EMP1, EMP3, ENPP1, EPCIP, ERBB3, ERGIC1, ESM1, ESR1, ETFDH, EXOSC5, EXT1, FAM124A, FAM151A, FAM185A, FAM186B, FAP, FAR2, FAS, FBLN1, FBN1, FBXO10, FGFR1, FGGY, FGL2, FMO4, FMOD, FN3K, FST, GAB2, GALNT12, GALNT15, GAS2L2, GAS7, GATA5, GBGT1, GLI2, GLP2R, GNL2, GPR137B, GPSM2, GPX8, GRK7, GXYLT1, HAS2, HCRT, HECW1, HFE, HHIP, HIPK2, HMGCLL1, HMGCS2, HOXD3, HSPA4, IGFBP4, IGFBP5, IGFBP6, IGFN1, IKBKE, IKZF2, IL10RB, IL1RAPL2, INAVA, INHBA, ITGBL1, ITPA, ITPK1, KCNMA1, KDM5B, KIAA1755, KIF3C, KLF8, KLHL14, KLHL18, KLHL22, KLHL27, KLHL3, KLHL7, KLK10, KLK5, KREMEN1, KRT2, LAMB3, LGALS3, LHFPL3, LLGL2, LMNA, LPAR3, LST1, LTBP2, LUM, LURAP1, MAN1A1, MAP1S, MAP7D3, MAST2, MDFI, MEDAG, MEF2A, MEOX1, MEOX2, MFAP5, MFGE8, MICAL2, MIDEAS, MKNK1, MLPH, MMP16, MN1, MRAP2, MROH6, MSLN, MTMR7, MYBPHL, MYO19, NAALADL2, NCAM2, NCOR2, NDE1, NELL1, NEMP1, NFIB, NFKBID, NHLRC2, NKX1-2, NOB1, NOC4L, NPFFR2, NRROS, NT5C2, NT5DC3, NUP133, OAF, OIT3, OLFML2A, OLFML3, OSBPL1A, OSGEP, PAK3, PALM, PARP8, PARPBP, PCOLCE, PCTP, PDCD11, PDE4A, PDE7A, PDGFRL, PDPN, PGF, PHF2, PHKA1, PKD1, PKNOX2, PLA2G7, PLBD1, PLEKHA4, PLEKHG5, PLXDC2, PLXNC1, PMP22, POGLUT3, POLH, POLR3D, POSTN, PPP3CA, PRELP, PRKCE, PROKR2, PROSER1, PRPSAP1, PRRX2, PRSS23, PSKH1, PTGIS, PTGS1, PTHLH, PTPDC1, PXMP2, RAB11FIP1, RAB11FIP4, RAB3IP, RARRES1, RARRES2, RBFOX1, RBM47, RBP1, RCL1, REXO5, RFLNA, RGMA, RGS2, RIMS2, RNASE4, RNF10, RNF169, ROR1, RRBP1, RSPO3, S100A4, S100A6, SAMD4A, SAP25, SARM1, SASH3, SCAI, SCARA3, SCARA5, SCUBE1, SDR16C5, SERPINE1, SERPINE2, SERPINF1, SERPING1, SESTD1, SFMBT2, SFRP2, SFRP4, SGK3, SH2D4A, SH3BP2, SH3PXD2B, SIPA1L1, SLC17A5, SLC26A2, SLC29A1, SLC39A14, SLC41A2, SLC43A1, SLC43A2, SLC47A1, SLC47A2, SLC4A4, SLC7A2, SLC7A7, SLC9B2, SLCO3A1, SLIT3, SLPI, SPATA1, SPATA7, SPG7, SPON2, SPSB1, SPSB4, SSC5D, STAT5A, STON2, STRA6, SULF1, SYNJ2, TADA1, TBC1D19, TCTA, TEX10, TEX26, TFB1M, TFDP1, TGFBI, THEM5, TIAM2, TIMP1, TIMP2, TIPE3, TJP3, TMEM255A, TMEM35B, TMEM45A, TMEM68, TMEM9, TNIP3, TOP2A, TP53I13, TRAF2, TRH, TRPM7, TSC22D3, TSPAN15, TTC7A, TUBB6, TUFT1, TULP4, TYRP1, TYSND1, UAP1, UBA3, UBASH3B, UBE2M, UGT3A1, ULK2, VAV2, WBP1L, WDFY2, WDR12, WFDC2, WNK1, WNT2, XKR6, XYLT1, YARS1, ZMIZ1, ZNF385B, ZNF423, ZPR1

Column: 41467_2022_33140_MOESM5_ESM.xlsx-322320_3_data_set_6842449_rh6lh-VAS_PG_m10
Caption: segregation, we identified pathways that are differentially weighted in each microglia subtype using gene module**2**  Supplementary Data 2
Genes (402): AARD, ABAT, ABCA6, ABHD18, ACADS, ACAT1, ACIN1, ACOX1, ACOX2, ACSM5, ACSS2, ACTN3, ADA, ADAMTS13, ADAMTS6, ADGRG3, ADSL, AGBL3, AKAP7, ALDH1A3, ALDH7A1, ALX1, ALX3, AOAH, APBB1IP, ARG2, ARGLU1, ARHGAP15, ARHGAP25, ARHGEF1, ARHGEF37, ASPSCR1, ATG7, ATXN2, ATXN2L, BAG3, BAZ1A, BCL2L11, BLNK, BMF, BMP2K, BMPER, BRCC3, BRD1, BRD7, C10orf143, C11orf65, C18orf63, C7orf57, CALML4, CAND2, CARMIL3, CASP8AP2, CATSPER2, CBX5, CCDC186, CCNA2, CCNL2, CD28, CD300A, CDC27, CDKAL1, CENPP, CEP295, CEP63, CERS6, CHDH, CHRNB4, CIBAR1, CIMIP1, CKMT2, CLASRP, CLCN5, CLK1, CLYBL, CNOT11, CNOT9, COL9A3, COPZ2, CPLANE1, CRACR2B, CREB1, CRLS1, CSE1L, CTBS, CYP3A4, CYP7B1, DCP2, DCPH1, DDX50, DENND2C, DGKQ, DHX33, DIP2B, DPF2, DSG4, DUOX1, E2F6, EGF, EGLN2, EHD3, EIF4EBP2, EPHX1, ERN1, EVC, EWSR1, FAM133B, FAM193B, FBXW8, FDX1, FIRRM, FOXA1, FSTL4, GABRR1, GALK2, GALNT11, GATA6, GCC2, GDPD4, GEMIN5, GFPT2, GLMN, GOLGA2, GORASP1, GSDME, GSR, GTF2I, GTF3C2, HAAO, HAO2, HECTD4, HIVEP3, HM13, HNRNPA3, HPGDS, HTR2B, HYAL2, IBTK, IFIT5, IGSF9, IKBKG, IL1B, INTS13, IPCEF1, ITGAM, ITIH2, KATNBL1, KCNQ1, KCTD18, KCTD2, KCTD20, KDELR1, KIAA1614, KLHL24, KLHL6, KRT10, KRT20, LIX1L, LMTK3, LNPEP, LONRF3, LPIN1, LRIT3, LSAMP, LYVE1, LZTFL1, MAPK13, MAPRE1, MED14, MED22, METAP1D, METTL15, METTL21A, MFAP2, MFSD6, MIB2, MLIP, MLLT10, MMP13, MNAT1, MRC1, MRRF, MRS2, MS4A4A, MS4A7, MSL2, MSR1, MSX2, MTFMT, MTMR3, MTMR8, MTR, MXRA8, MYBPC1, MYO1F, MYO9A, MYOM2, MYOT, N4BP1, N4BP2L2, NAA25, NAB2, NAPB, NEB, NFE2L1, NFIC, NLRP1, NNT, NOL7, NRDC, NRSN1, NTMT2, NUDT3, NUMA1, OLA1, ORAI1, OSMR, OTUD4, PAFAH2, PDIA5, PDK4, PDPK1, PDZD8, PEX14, PHYKPL, PIGB, PIP5KL1, PJVK, PKD2L2, PLAAT5, PLCD1, PLD3, PLEKHO2, PNN, PNPLA3, PODN, POLR1B, PPP2R3A, PRMT7, PRMT9, PROX1, PRP4K, PRPSAP2, PRR3, PRSS12, PSMD12, PSMG4, PTAR1, PTCD2, PTGR1, PTPN4, PTPRC, PUS10, RAB43, RAD54L, RARS1, RCOR1, REEP5, RENBP, REV3L, RIT2, RND2, RNF168, RNF212, RNF24, RNF4, RP9, RPAP2, RPS6KB1, RSBN1L, RSPRY1, RTCA, RUNX1, SACM1L, SAMD5, SANBR, SCUBE3, SDSL, SEC13, SEC61A1, SEMA4D, SERPINB1, SERPIND1, SGCZ, SGSM2, SH2D1B, SHISA8, SHOC1, SIN3B, SKAP2, SLC16A4, SLC25A16, SLC25A36, SLC2A2, SLC2A9, SLC30A4, SLC30A8, SLC38A9, SLC49A4, SLC6A4, SLX4IP, SMC4, SMTNL2, SNAPC3, SNTB2, SNX14, SPACA6, SPAST, SPATA24, SPATA25, SPG21, SPIDR, SQSTM1, SREK1, SRRM2, SRSF6, STAC2, STAM2, STEAP4, STK40, STRADA, STX2, SUGCT, SWT1, SYNPO2L, TAF1D, TASOR2, TASP1, TBC1D13, TBCD, TCAIM, TCERG1L, TDRD9, TIA1, TICRR, TJAP1, TMC4, TMEM150C, TMEM168, TMEM39A, TMEM64, TMEM80, TNC, TNKS2, TNS2, TOR1AIP1, TRAF3IP2, TRAF5, TRDMT1, TRIM27, TRIM58, TRPC5, TRPV4, TTC19, TTC27, TTC31, TTLL11, TXN, TXNDC11, TXNDC16, TXNDC5, TXNDC8, UBXN2A, UNC5A, UPB1, URB1, USO1, USP10, USP28, USP36, VAPA, VDR, VLDLR, VPS13A, VPS35L, VPS51, VPS52, VSIG4, VWC2, WDSUB1, WNK4, WNT5A, WSB1, ZBTB24, ZC3H12C, ZC3H7B, ZC3HAV1L, ZCCHC4, ZFHX4, ZFP30, ZIC4, ZNF2, ZNF221, ZNF235, ZNF606, ZNF668, ZNF681, ZNF75A, ZRANB2, ZSCAN30, ZSWIM5, ZSWIM7

Column: 41467_2022_33140_MOESM5_ESM.xlsx-322320_3_data_set_6842449_rh6lh-VAS_PG_m11
Caption: segregation, we identified pathways that are differentially weighted in each microglia subtype using gene module**2**  Supplementary Data 2
Genes (344): ABCA1, ABCA8, ABI3BP, ACSS1, ADAM12, ADAMTS10, ADAMTS12, ADAMTS5, AEBP1, AGXT2, ALDH1A1, ALDH1A2, ALDH1L1, AMOTL1, ANGPT1, ANKS6, APCDD1, APOD, APOE, APPL2, ARFGEF2, ARHGAP24, ARHGAP28, ARHGAP29, ARHGAP32, ARL5C, ATP1B4, ATRNL1, BICC1, BMP5, BMP6, C12orf75, C1QTNF7, C7, CACNA1D, CALHM5, CAMK2G, CAPZB, CAST, CBLB, CCDC149, CCDC158, CCL24, CCN4, CCNG2, CCR9, CD226, CD302, CD47, CEBPB, CELF2, CHRDL2, CHRM2, CHST15, CLCN6, CLCNKB, CLEC1B, CLMP, COL12A1, COL13A1, COL15A1, COL1A2, COL3A1, COL4A5, COLEC12, CORIN, COTL1, CPED1, CPQ, CRABP1, CREB3L1, CRTAP, CTSO, CYBRD1, CYP1B1, CYP26B1, CYRIA, CYS1, CYSLTR1, DAAM1, DAB2, DCN, DDR2, DEF6, DMXL2, DNAJC10, E2F3, EFCAB13, EFNB1, EGFLAM, ENOSF1, EPHA3, EPHA7, ETV1, F13A1, F3, FAM114A1, FAM20A, FBLN2, FBLN7, FBXL13, FBXO7, FERMT3, FGD6, FGFR2, FHL2, FIGN, FIP1L1, FMO3, FNBP1, FNDC3B, FNIP1, FREM1, FRMD6, FRRS1L, FRZB, FYB1, FYN, GAB1, GALM, GALNT7, GBE1, GDNF, GFRA1, GGT5, GLB1, GPATCH1, GPR143, GRAP2, GRB14, GULP1, GYPC, HERC1, HMCN2, IGF2, IGFBP2, IGHMBP2, IL1A, IL31RA, IL6R, INSC, INSRR, IRAG1, ISM1, ITGA2B, ITGA8, ITIH5, JAK1, JAK2, JAML, KANSL1L, KCNK2, KCNK6, KCNQ3, KCNQ4, KCP, KIAA0586, KIF16B, KIF26B, L3MBTL4, LACTB, LAMA1, LAMA2, LAMA4, LAMB1, LAMB2, LAMC1, LAMC2, LAMC3, LCTL, LEPROT, LHFPL6, LIN7A, LIPH, LOXL1, LOXL2, LPAR1, LRP1, LRP4, LRRC17, LRRK2, LTBP1, MACROH2A2, MAF, MAMDC2, MAN2A1, MAP2K6, MAP4K5, MCOLN2, MDN1, MEGF10, MEIS3, MICAL1, MICU1, MOB3B, MREG, MROH2B, MRPS6, MUSK, MYO18A, MYO18B, NAP1L1, NBL1, NDNF, NECAB1, NECTIN3, NEK6, NEMP2, NFIA, NFYC, NID2, NINL, NIPAL2, NMNAT3, NNAT, NOVA1, NOX1, NR2C1, NR2F1, NREP, NRP2, NTRK3, PAPPA, PARP11, PCDH18, PDCD1LG2, PDCL2, PDGFRA, PDZRN3, PEBP4, PHLDB1, PIAS1, PID1, PIR, PPP1R9A, PRDM5, PRICKLE1, PRLR, PRRX1, PSD3, PTK7, PTN, PYROXD2, RAB7B, RAI14, RAP1B, RARB, RBMS3, RDH10, RGL1, RHOBTB3, RIOX2, RIPOR3, RND3, RORA, RUNX2, RXRA, SASH1, SCMH1, SCN7A, SEMA5A, SENP2, SFMBT1, SGPL1, SH3RF3, SHISAL1, SIAH1, SIDT1, SIPA1L3, SLA2, SLC16A12, SLC1A3, SLC25A13, SLC25A45, SLC2A10, SLC30A5, SLC35B3, SLC35D4, SLC35E3, SLC41A1, SLC5A5, SLC6A1, SLC6A12, SLC7A11, SNAI2, SNTA1, SNX29, SOHLH1, SPATS2L, SPC24, SPDYC, SPRY4, SRPX, SSBP2, ST3GAL5, STARD13, STIM1, STK24, STK38, STX7, SUFU, SVEP1, SVIL, TAF1B, TAF7L, TAX1BP3, TBPL1, TBX18, TENM4, TFAP2B, TGFBR3, THBS1, THBS2, TLE1, TLN1, TMEM114, TNFAIP6, TNPO1, TNRC6A, TNS3, TPST1, TRIM62, TRPC6, TTR, UACA, UBAP2, UBE2E2, USP25, UST, VEGFD, VEZT, VIM, VIT, VNN1, VSTM4, WASF3, WFDC3, WIPF1, WNT4, ZCCHC24, ZFP64, ZNF41, ZNF596, ZSWIM6

Column: 41467_2022_33140_MOESM5_ESM.xlsx-322320_3_data_set_6842449_rh6lh-VAS_PG_m12
Caption: segregation, we identified pathways that are differentially weighted in each microglia subtype using gene module**2**  Supplementary Data 2
Genes (299): ABCA3, ACACA, ACVRL1, ADAM15, ADAM18, ADAMTSL5, ADGRG1, ADM, AGRN, AHNAK, ALG3, ANPEP, ANXA1, AP3D1, AP3M1, ARF4, ARHGDIB, ATF5, ATR, AVP, BAMBI, BBS4, BCL10, BDH2, BGN, BRD10, BRIP1, BTG2, C2orf42, CA4, CARS2, CASTOR1, CAV1, CAV2, CAVIN1, CAVIN2, CAVIN3, CCDC12, CCDC178, CCDC85B, CCN1, CCNJ, CD93, CDC42EP1, CDCP1, CDYL, CERS2, CHIC1, CHMP3, CLDN5, CLEC20A, CLTB, CMPK1, CMTM4, COLEC11, COPB1, COQ10B, COQ5, COX4I2, CPNE3, CPVL, CRCP, CSDE1, CTNND1, CUL4A, CXCL12, DEFB124, DEK, DIPK2A, DNAJB9, DNASE1L1, DTX3L, DUSP1, DUSP6, EFCAB14, EGFL7, EHD1, ELOC, EPB41L1, ERF, F11R, F2R, FABP5, FAM114A2, FAM89A, FCGRT, FMNL1, FOS, FOSB, FOXF2, FSCN1, FSHR, GBP1, GBP4, GBP5, GIMAP4, GNG11, GOLM2, GPR149, GRB2, GSDMD, HBEGF, HECTD1, HES1, HES4, HID1, HIGD1B, HIPK3, HLA-E, HLX, HNRNPM, HP1BP3, HTR7, ICAM2, ID1, ID3, IFI35, IFITM1, IFNGR1, IRAK1, IRF1, ISYNA1, ITGB1, ITM2A, KANK3, KATNA1, KIAA0513, KIFBP, KLF2, KLF4, KLF6, KLHDC4, KLHL21, KRT14, LAMP1, LBR, LONP2, LPGAT1, LRIF1, LRP10, LTB, LY6E, LYN, LZTS2, MAGT1, MANEA, MAP3K13, MAP4K1, MESP2, MFSD2A, MGME1, MGP, MGST2, MIB1, MMAA, MMD, MOB1A, MOB3C, MOV10, MPHOSPH8, MRPL49, MTURN, MUSTN1, MVP, NECTIN2, NELFB, NES, NFKBIA, NFYA, NR1H2, NT5M, NUTM1, NVL, OAS2, OS9, PABPC1, PAIP1, PCDH1, PDHX, PDIA6, PDLIM2, PDXK, PFKFB3, PGGHG, PHF10, PIGN, PKN1, PLAGL1, PLAU, PLCB3, PLK3, PLXNB2, PM20D2, POU6F2, PPARG, PPIC, PPIG, PRIM2, PROCA1, PRRC1, PSMB9, QPCT, RAB11A, RAC1, RALBP1, RAMP2, RARG, RASGRP2, RASGRP4, RELA, RERGL, RESF1, RGCC, RIC8B, RNF213, ROBO4, RRAGB, RRM1, RSF1, S100A10, SAMD4B, SCPEP1, SELENOM, SEMA4B, SERPINB5, SERTAD1, SF3A1, SFT2D2, SIGIRR, SIPA1, SLC10A6, SLC15A4, SLC16A1, SLC27A3, SLC30A1, SLC35B4, SLC38A3, SLC38A5, SLC66A3, SMTN, SNU13, SOX7, SPARC, SRARP, SRGN, SSR2, ST3GAL4, STARD4, SUN2, SYPL1, TACR3, TAF4, TAGLN, TAL1, TANK, TAP1, TAPBPL, TATDN3, TAX1BP1, TBXA2R, TEP1, TET3, TFPI2, TGFB1I1, TINAGL1, TLDC2, TM9SF2, TMEM131, TMEM176B, TMEM238, TMEM88, TMSB10, TNFSF10, TNIP1, TOPBP1, TRAM1, TRIB1, TSPAN4, TSPO, TXNIP, UBXN4, UNC5B, UTP3, VAMP5, VIRMA, VMA22, VPS37C, VPS50, VTN, WASF2, WDR1, XRCC1, XYLT2, YBX1, YTHDF2, ZFP36L1, ZFYVE21, ZNF789, ZNF805

Column: 41467_2022_33140_MOESM5_ESM.xlsx-322320_3_data_set_6842449_rh6lh-VAS_PG_m13
Caption: segregation, we identified pathways that are differentially weighted in each microglia subtype using gene module**2**  Supplementary Data 2
Genes (296): AASS, ABCC9, ACTA2, ADAM33, ADAP2, ADCY9, ADK, AJUBA, AK5, AKAP6, ANKRD50, ANO1, ANTXR2, ARHGAP10, ARHGAP6, ARHGEF10L, ARHGEF6, ARSJ, ASAP2, ATP2B4, AXL, BACE2, BACH1, BAIAP2L1, BLTP1, BMP1, C1QTNF1, CACNA1C, CACNA1S, CACNB2, CALD1, CAPN8, CASQ2, CBY2, CCDC102B, CCDC192, CCL19, CDH6, CDK14, CDK8, CDKL1, CDS2, CLMN, CNN1, CNTN6, COBLL1, COL4A3, COL4A4, COL5A3, CPM, CRIM1, CRISPLD2, CRTC3, CSPG4, CSRP1, CTDSPL, CTNNA3, DAAM2, DCBLD1, DENND2A, DES, DGKG, DLC1, DMD, DNMBP, DOCK8, DOK6, EBF1, EBF2, ECE1, ECM2, EDNRA, EFCAB5, EIF4E3, ELL2, ENAH, EPS8, EPSTI1, FADS3, FAM13A, FAM162B, FARP1, FAT3, FBXO32, FGF1, FHL5, FHOD3, FILIP1L, FLNA, FOCAD, FRMD3, FRY, FYCO1, GALNT13, GALNT16, GALNT17, GALNT18, GALNTL5, GJC1, GLCE, GNAI1, GPC5, GRIP2, GRM3, GRM7, GRM8, GUCY1A1, GUCY1A2, GUCY1B1, HACD1, HAPLN3, HEY2, HEYL, HMBOX1, HNMT, HRH2, HYCC1, IL13RA1, IL22RA1, IL4I1, IL4R, IMMP2L, IMPA2, INPP4B, ITIH4, JPH2, KALRN, KCNAB1, KCNB1, KCNJ8, KCNMB1, KCTD16, KIRREL1, KLHL23, KLHL38, LAYN, LBH, LDB3, LMO7, LMOD1, LONRF1, LPP, MAGI1, MAP3K20, MAP3K5, MAPRE2, MAPT, MARK1, MAST4, MB21D2, MCAM, MCU, ME1, MGLL, MICU3, MOB1B, MPP7, MPPED2, MPRIP, MTSS2, MYH11, MYL9, MYLK, MYO1B, MYOCD, MYOM1, NAA35, NAALAD2, NBEAL1, NEURL1B, NEXN, NIBAN1, NID1, NOTCH3, NPNT, NR1H3, NR2F2, NR4A2, NTF3, NTN4, NXPH2, OAZ2, OCA2, OLFML1, P4HA1, PACSIN2, PAG1, PALLD, PARM1, PAWR, PDE5A, PDE7B, PDGFRB, PDZD2, PHLPP1, PIK3R6, PIP5K1A, PLCE1, PLCL1, PLEKHG3, PLXDC1, PPFIBP2, PPM1E, PPP1R12A, PPP1R12B, PRKG1, PTEN, PTER, PTH1R, PTPRK, PYHIN1, RAMP1, RASL12, RBPMS, RBPMS2, RCAN2, RELL1, REM1, RGS5, RGS6, RHOJ, RNF128, RNF150, ROCK1, ROCK2, RRAD, RUNX3, RYR2, SCTR, SDC2, SEL1L3, SGCD, SGIP1, SH3KBP1, SH3RF1, SIAH3, SIK2, SLC12A2, SLC17A3, SLC19A1, SLC30A10, SLC35F1, SLC38A11, SLC51B, SLC8A1, SLC9A1, SLCO1C1, SMC6, SNTB1, SOBP, SORBS2, SOX5, SPEG, SPRED1, SSH2, STAC, STAT4, STUM, SUSD5, SYNE2, SYNM, SYNPO2, TBC1D1, TBX2, TCF15, TEAD2, TENT5B, TFPI, TGFB3, TLE4, TMEM131L, TMEM242, TMEM71, TNIK, TNS1, TPM1, TPM2, TRIM36, TRPC3, TRPC4, TRPV2, TSPAN6, TTLL7, VASH2, VWA8, WASL, WDFY4, WDR41, WFDC1, WTIP, ZDHHC14, ZEB1, ZEB2, ZFHX3, ZNF146, ZNF75D

Column: 41467_2022_33140_MOESM5_ESM.xlsx-322320_3_data_set_6842449_rh6lh-VAS_PG_m14
Caption: segregation, we identified pathways that are differentially weighted in each microglia subtype using gene module**2**  Supplementary Data 2
Genes (185): ACSL6, ADAM22, ADAMTS9, ADCY1, ADGRB3, ADGRL3, AGT, ALK, ALKBH2, ANKRD34B, ANKRD52, ANO3, ANOS1, APC, AQP4, ARHGAP33, ARHGEF26, ARPP21, ASIC4, ASPH, ATP1B2, ATP8A2, BCL11B, BMERB1, BMPR1B, BRINP1, C1QL1, CA10, CACNA1A, CACNA1B, CADM2, CADPS, CAMK4, CCBE1, CCDC15, CCDC88A, CD44, CDH10, CDH9, CHPT1, CLCN7, CLVS1, CNTN1, CNTN5, CNTNAP5, COL28A1, CP, CSAD, CSF1, CSMD1, DBX2, DCC, DCLK1, DGKB, DGKI, DLG2, DLGAP2, DNM1, DPP10, DTNA, EBAG9, EDNRB, EPHA6, FGF14, FMN2, FRMD5, FRMPD4, GABRB1, GABRB2, GALNTL6, GAREM2, GATM, GDPD2, GFAP, GGA3, GPR137C, GPRC5B, GRIA1, GRIA2, GRID2, GRIK2, GRIN2A, GRM1, HCN1, HEPACAM, IGDCC3, IGSF11, IL1RAPL1, JPH3, KAZN, KCND2, KCNH7, KCNIP4, KCNN2, KCNQ5, KCTD8, KHDRBS2, KHDRBS3, KIAA0930, KIF1B, LAMA5, LPL, LRRC7, LRRTM4, MACROD2, MCTP1, MED12L, MKLN1, MOBP, MTMR10, MYOC, NALF1, NETO1, NETO2, NLGN1, NPAS2, NRG1, NRXN3, NTM, NTRK2, NUMBL, OLFM2, OLFM3, OPCML, OTUD7A, P2RY1, PADI2, PCSK2, PDE1B, PENK, PFKFB2, PHACTR1, PHYHD1, PLD5, PLEKHA5, PPFIA2, PPP1R1B, PPP2R2B, PRDM9, PRR5L, PRRT1B, PSD2, PTCHD4, PTPN5, PTPRA, PTPRN2, PTPRO, PTPRR, PTPRZ1, R3HDM1, R3HDM2, RAB3C, RALYL, REEP1, RETREG1, ROBO2, SCD5, SCN3A, SEMA3B, SFXN5, SLC1A4, SLC2A13, SLC35F3, SNTG1, SPIRE1, SPOCK2, SRM, SRRM4, ST6GALNAC5, STAMBP, STRA8, SYNPR, SYT14, TAFA1, TAFA5, TENM1, TMEFF2, TMEM132E, TP63, UBL3, UNC5D, UNC79, WNK2, ZNF655, ZNF804A
